Paper: PMC13136445
Gene lists read by software from the paper's tables and supplementary files (Rummagene). Names were converted to human gene symbols, whatever the organism studied; row order is not kept.

Column: 12672_2026_4910_MOESM2_ESM.xlsx-DEGs-ACC
Genes (2384): A4GALT, AADAC, AASS, ABCA1, ABCA10, ABCA5, ABCA6, ABCA8, ABCA9, ABCB1, ABCC3, ABCG1, ABI3BP, ABLIM1, ABLIM3, ABO, ABRACL, ABTB1, ABTB3, ACAA2, ACACA, ACACB, ACAD11, ACAD8, ACADL, ACADM, ACADVL, ACAP3, ACBD4, ACCS, ACKR1, ACKR3, ACKR5, ACO1, ACOT2, ACOX2, ACSBG1, ACSF2, ACSL5, ACSM3, ACSM5, ACTA1, ACTG2, ACTN1, ACTR3, ACTR3C, ACVRL1, ADAM22, ADAM28, ADAM33, ADAM9, ADAMTS1, ADAMTS10, ADAMTS12, ADAMTS2, ADAMTSL1, ADAMTSL2, ADAMTSL3, ADAMTSL4, ADAP2, ADAT2, ADCK2, ADCY4, ADCY5, ADCY6, ADCY7, ADGRE2, ADGRF5, ADGRL2, ADGRV1, ADH1B, ADHFE1, ADORA3, ADPRH, ADPRHL1, AEBP1, AFDN, AFF1, AGAP4, AGAP5, AGAP9, AGBL2, AGO4, AGRP, AGTR1, AHI1, AHNAK, AIF1L, AK4, AKAP12, AKAP17A, AKAP19, AKAP7, AKR1B1, AKR1B10, AKR7A3, AKT3, ALAD, ALAS1, ALCAM, ALDH1A1, ALDH1A3, ALDH1L1, ALDH3A2, ALDH3B1, ALDOC, ALKAL2, ALKBH7, ALOX15B, ALOX5, ALOX5AP, ALPK3, ALPL, ALS2CL, AMDHD1, AMH, AMIGO1, AMOTL2, AMPD3, AMT, AMY2A, AMY2B, ANAPC4, ANGEL1, ANGPT2, ANGPTL1, ANGPTL2, ANGPTL4, ANGPTL7, ANK2, ANKFY1, ANKRD10, ANKRD23, ANKRD53, ANKS1A, ANKZF1, ANLN, ANPEP, ANTXR1, ANTXR2, ANXA3, AOC3, AOPEP, AOX1, AP1G2, AP1S1, AP3B2, APBB1IP, APBB3, APLP1, APOBEC3B, APOBEC3G, APOC1, APOD, APOE, APOL1, APOL3, APOLD1, AQP11, ARAP1, ARFGAP3, ARFGEF2, ARGLU1, ARHGAP21, ARHGAP27, ARHGAP30, ARHGAP32, ARHGAP4, ARHGAP9, ARHGEF10, ARHGEF10L, ARHGEF17, ARHGEF25, ARHGEF28, ARHGEF5, ARHGEF7, ARL17A, ARMC9, ARMCX4, ARMH1, ARNT, ARPC4-TTLL3, ARRB1, ARRB2, AS3MT, ASF1B, ASH1L, ASTN1, ATAD3B, ATAT1, ATF7IP2, ATG16L2, ATG2B, ATM, ATOSA, ATP10A, ATP11A, ATP1A3, ATP1B2, ATP6V1F, ATP8A1, ATP8B1, ATP8B2, ATRNL1, ATRX, AURKA, AURKB, AVIL, AVPR1A, AXIN2, AXL, AZI2, AZIN2, B3GALNT2, B3GALT4, B3GNT7, B3GNT8, B4GALNT3, B4GALT6, BABAM2, BAHCC1, BANK1, BATF2, BAZ2A, BAZ2B, BBS1, BBS4, BCAT1, BCL2L10, BCL2L2-PABPN1, BCL6, BCL9L, BCO2, BEGAIN, BEST1, BEX1, BGN, BHMT2, BICC1, BICDL1, BIN2, BIRC5, BIRC7, BIVM, BKGD, BLOC1S1, BLTP1, BLVRB, BMAL1, BMP1, BOC, BOK, BOLA2, BOLA2B, BRINP2, BRIX1, BSG, BSPRY, BTAF1, BTBD19, BTK, BTN3A1, BTN3A3, BTNL9, BUB1, BUD23, C11orf96, C12orf75, C14orf180, C16orf86, C19orf53, C1QB, C1QC, C1QTNF1, C1R, C1RL, C1S, C1orf115, C1orf162, C2, C2CD2, C2orf92, C3, C3AR1, C3orf18, C5AR1, C7, CA3, CA9, CAB39L, CABP7, CACHD1, CACNA1D, CACNA2D4, CACNB1, CACNG1, CALB1, CALCOCO1, CALCOCO2, CALD1, CAMK1, CAND2, CAPN2, CAPN3, CARD10, CARF, CARS2, CARTPT, CASC3, CAT, CATSPER2, CAV1, CBLN4, CBS, CBX7, CCDC14, CCDC142, CCDC159, CCDC200, CCDC40, CCDC57, CCDC68, CCDC82, CCDC93, CCDC9B, CCL13, CCL14, CCL2, CCL21, CCL23, CCN1, CCN2, CCN4, CCNA2, CCNB1, CCNB2, CCNE1, CCNG1, CCNL1, CCNL2, CCNO, CCR1, CD14, CD163, CD209, CD248, CD300A, CD302, CD320, CD33, CD36, CD37, CD38, CD4, CD53, CD55, CD63, CD82, CD84, CDC20, CDC25C, CDC34, CDC42EP4, CDC42SE2, CDCA3, CDCA4, CDH12, CDH13, CDH2, CDK1, CDK11A, CDK18, CDK20, CDK3, CDK5RAP3, CDKN1C, CDKN2A, CDKN2D, CDKN3, CDRT4, CDT1, CEACAM1, CEACAM19, CEBPD, CELA1, CELA2A, CELA2B, CELA3A, CELA3B, CELF1, CELF6, CENPF, CENPH, CENPK, CENPM, CENPN, CENPU, CENPV, CENPW, CEP55, CEP95, CERK, CERS1, CES1, CES4A, CFAP44, CFAP70, CFAP91, CFB, CFD, CFH, CFLAR, CGNL1, CHAD, CHD7, CHDH, CHGA, CHI3L1, CHKB, CHLSN, CHPF, CHRD, CHRDL1, CHST15, CHST6, CIITA, CIMAP1B, CIMIP2B, CITED2, CKM, CKS2, CLASP2, CLASRP, CLCF1, CLCN4, CLCN6, CLDN1, CLDN11, CLDN7, CLEC10A, CLEC3B, CLEC5A, CLEC7A, CLGN, CLHC1, CLK2, CLMP, CLPS, CLRN1, CMC2, CMKLR1, CNFN, CNN1, CNN3, CNR1, CNTFR, CNTN1, CNTN6, CNTNAP1, COBLL1, COL12A1, COL15A1, COL16A1, COL1A2, COL28A1, COL4A3, COL4A4, COL6A2, COL8A1, COLEC11, COLGALT2, COPZ2, COQ8A, CORO1A, CORO2B, CORO6, COX4I1, COX4I2, COX6A1, COX6B1, COX7A1, COX7A2, COX7B, COX7C, COXFA4L2, CP, CPA1, CPA4, CPE, CPNE9, CPSF7, CPT1A, CPT1B, CPXM1, CRABP2, CRACR2B, CREB3L1, CREBZF, CREG1, CRHBP, CRISPLD2, CRLF1, CROCC, CRYAB, CRYBG3, CSAD, CSDC2, CSF1, CSF1R, CSF3R, CSRP1, CSRP2, CTC1, CTDSP2, CTF1, CTNNBL1, CTNS, CTRB1, CTRB2, CTSK, CTSV, CTTN, CTXND1, CUEDC1, CWC25, CXCL12, CXCL2, CXXC1, CYB561, CYB561A3, CYB561D1, CYB5A, CYB5D1, CYB5R5, CYBA, CYBB, CYBRD1, CYP11B1, CYP11B2, CYP17A1, CYP1B1, CYP21A2, CYP26B1, CYP2C8, CYP2D7, CYP4B1, CYP4F12, CYP51A1, CYRIA, CYTH4, D2HGDH, DAAM2, DACH1, DAPK1, DAPL1, DBH, DBP, DCAF6, DCAF8, DCN, DCUN1D3, DDHD2, DDI2, DDIT3, DDIT4L, DDR2, DDX17, DDX3Y, DDX5, DENND11, DENND2B, DENND2D, DENND3, DENND4B, DEPDC1B, DEPP1, DEPTOR, DES, DGAT1, DGKA, DHRS1, DHRS11, DHRS2, DIP2A, DIXDC1, DKK3, DLG2, DLG4, DLG5, DLGAP1, DLL4, DLX5, DMD, DMGDH, DMPK, DMTF1, DNAH1, DNAI3, DNAJA4, DNAJB4, DNAJC1, DNAJC12, DNALI1, DNASE1L3, DNER, DNHD1, DNM1, DOCK10, DOCK2, DOCK4, DOCK9, DOK2, DOK3, DOP1A, DPH1, DPP10, DPT, DPYD, DPYS, DRC8, DSE, DTL, DUOX1, DUOXA1, DUSP15, DUSP2, DUSP26, DVL2, DXO, DYNLL1, DYNLT4, E2F1, EBF4, EBP, ECHDC2, ECHDC3, ECM1, ECRG4, EDA, EDIL3, EDNRB, EFEMP1, EFEMP2, EFHC1, EFNA3, EFS, EGFL8, EGFLAM, EGFR, EGLN3, EGR1, EHBP1L1, EHD3, EIF1AY, EIF2D, EIF3C, EIF5, ELL3, ELMOD3, ELN, ELOB, ELOVL4, ELP1, EMB, EMCN, EME2, EMILIN1, EMILIN2, EML2, EML3, EML4, EMP1, ENAH, ENC1, ENG, ENGASE, ENO3, ENOSF1, ENTREP1, EP300, EPAS1, EPB41, EPB41L2, EPB41L3, EPHA2, EPHX2, EPN3, EPS8, EPS8L2, EPSTI1, ERBB2, ERGIC2, ERMAP, ERMP1, ERN1, ERV3-1, ESM1, ESPN, ESR2, ETNK2, ETNPPL, EVA1B, EVC, EVI5, EZH1, F13A1, F3, FAAH2, FABP3, FADS6, FAIM2, FAM111A, FAM131C, FAM13A, FAM153A, FAM163B, FAM171A1, FAM171B, FAM20A, FAM20C, FAM222A, FAM229A, FAM241B, FAM47E-STBD1, FAM76B, FANCA, FAS, FAT1, FATE1, FBLIM1, FBLN1, FBLN5, FBP1, FBXL16, FBXL8, FBXO44, FBXO9, FCER1G, FCF1, FCGBP, FCGR2A, FCGR2B, FCGR2C, FCGR3A, FCGRT, FCN2, FCN3, FECH, FERMT1, FES, FEZ1, FEZ2, FGD2, FGF11, FGF12, FGF17, FGF7, FGFR1, FGFR2, FGGY, FGR, FHIP1B, FHIP2B, FHL1, FHL3, FHL5, FIBIN, FILIP1L, FKBP1B, FLCN, FLRT2, FLT4, FLVCR2, FLYWCH2, FMNL1, FMNL2, FMO1, FMO2, FMO3, FMO5, FMOD, FNBP4, FNDC4, FNDC5, FOLH1, FOS, FOSL1, FOSL2, FOXL2NB, FOXM1, FOXO6, FPGS, FPR1, FPR3, FREM1, FRMD3, FRMD4A, FRMD6, FRRS1L, FSCN1, FSTL1, FSTL3, FTH1, FTSJ3, FUBP1, FXYD1, FZD5, G0S2, GAB1, GABBR1, GABRD, GABRE, GADD45GIP1, GALM, GALNT18, GALT, GAPDH, GAREM1, GARIN5A, GARNL3, GAS1, GAS2L3, GAS7, GASK1A, GASK1B, GATA3, GATA5, GATA6, GBP2, GBP3, GCKR, GCLM, GCNA, GCOM1, GDF15, GDPD5, GGA1, GGA3, GGH, GGT5, GH1, GIMAP6, GINS2, GIPC2, GJA1, GJA4, GK5, GKN1, GLS, GLT8D2, GLUL, GLYCTK, GMNN, GNA14, GNB3, GOLGA6L10, GOLGA6L4, GOLGA6L9, GOLGA8A, GOLGA8B, GOLGA8N, GOLGA8R, GOLM1, GON4L, GORASP1, GP2, GPAM, GPC3, GPC4, GPER1, GPM6A, GPM6B, GPR173, GPR27, GPR34, GPRASP1, GPRIN1, GPSM3, GPX3, GPX8, GRAMD1A, GRAMD2B, GRB14, GRK3, GRTP1, GSDMD, GSDME, GSTA1, GSTA4, GSTM2, GSTM5, GSTT2, GSTT2B, GTF2I, GXYLT2, GYPC, H2AC19, H2AJ, H2AZ1, H2BC12L, H3-7, H6PD, HAAO, HACD1, HACD4, HAVCR2, HCK, HCLS1, HCN2, HDAC10, HDAC4, HEATR5B, HEG1, HEPH, HEXD, HFE, HGF, HHAT, HHIP, HIBCH, HIC1, HIF3A, HIGD1B, HIGD2A, HINFP, HIVEP2, HK2, HK3, HLF, HMBOX1, HMGB2, HMGB3, HMMR, HNRNPA1L3, HNRNPH1, HNRNPU, HOOK1, HOOK2, HOPX, HOXA11, HOXA13, HOXA5, HOXA6, HOXA9, HOXB2, HOXB3, HOXB8, HOXC10, HOXC8, HOXD10, HOXD4, HP, HP1BP3, HPD, HPGD, HS6ST1, HSBP1L1, HSD11B1, HSD3B2, HSF4, HSH2D, HSPA4, HSPA6, HSPB2, HSPB7, HSPB8, HSPE1-MOB4, HTR2B, HTRA3, HYAL1, ICA1L, ICAM1, ID1, ID3, ID4, IDH1, IDNK, IDO1, IDS, IDUA, IER3, IFI35, IFITM10, IFITM2, IGF1, IGF2, IGF2BP2, IGFBP3, IGFBP4, IGFBP5, IGFBP6, IGSF10, IGSF11, IGSF21, IKBIP, IKBKB, IKBKE, IL10, IL10RA, IL16, IL18, IL18BP, IL18R1, IL1R1, IL32, IL33, IL33R, IL34, IL4R, IMPA2, INMT, INPP4A, INPP5B, INPPL1, INTS3, IP6K2, IQGAP2, IRAG1, IRAK3, IREB2, IRF5, IRF6, IRF7, IRF8, IRX3, ISG15, ISG20, ISLR, ISOC2, ITGA10, ITGA11, ITGA2, ITGA3, ITGA7, ITGA8, ITGAM, ITGB2, ITIH3, ITIH4, ITM2A, ITPR2, ITPR3, ITSN1, ITSN2, JAKMIP2, JAM2, JAML, JMJD7-PLA2G4B, KANK2, KANK3, KAT2A, KCNG1, KCNH2, KCNH8, KCNIP2, KCNIP3, KCNJ5, KCNJ8, KCNK1, KCNK2, KCNK3, KCNMB4, KCNN2, KCNQ1, KCTD14, KCTD15, KDM1B, KDM4A, KDM5D, KGD4, KHDC4, KHK, KIAA0930, KIAA1217, KIAA1671, KIAA1958, KIF11, KIF13A, KIF17, KIF1C, KIF20A, KIF22, KIF4A, KIF5C, KIF7, KIFC2, KIRREL1, KIT, KLF13, KLF2, KLF5, KLF8, KLHDC8A, KLHL17, KLHL2, KLHL29, KLHL3, KLHL4, KLK1, KLK15, KLK4, KMT2A, KREMEN1, KRT1, KRT13, KRT19, KRT4, KRT5, KRT8, KRTCAP3, KSR1, KY, KYNU, L3HYPDH, L3MBTL1, L3MBTL3, L3MBTL4, LACTB2, LAGE3, LAIR1, LAMA2, LAMB3, LAMC3, LAPTM5, LAT2, LCAT, LCMT1, LCN12, LCNL1, LCP2, LDLRAD4, LENG8, LGI4, LHFPL6, LIFR, LIG1, LILRA2, LILRA6, LILRB1, LILRB2, LILRB3, LILRB4, LIMA1, LIMCH1, LIMK2, LIMS2, LIMS3, LIPF, LLGL1, LMAN1L, LMNB1, LMO3, LMOD1, LONRF2, LOXL4, LPAR1, LPAR6, LPCAT3, LPIN3, LPP, LRFN1, LRFN4, LRFN5, LRIF1, LRP1, LRP10, LRP3, LRRC32, LRRC38, LRRC39, LRRC61, LRRC8D, LRRC8E, LRRK1, LRRN3, LRRN4CL, LSM7, LSM8, LTB4R, LTB4R2, LTBP3, LTBP4, LUC7L2, LUC7L3, LUM, LUZP1, LUZP2, LXN, LY6E, LY6G5B, LYN, LYRM9, LYVE1, MACF1, MACROH2A2, MAD2L1, MAFG, MAGED2, MAGOHB, MAN1A1, MAN2A2, MAN2C1, MANEAL, MAP3K12, MAP3K5, MAP3K8, MAP7, MAPK1, MAPK10, MAPK11, MAPK12, MAPK13, MAPK8IP2, MAPK8IP3, MAPKBP1, MARCKS, MARCO, MARVELD1, MAT2A, MATCAP1, MATN2, MB, MBD6, MBNL2, MBOAT1, MBP, MC2R, MCF2, MCF2L2, MCOLN2, MCOLN3, MCTP2, MDFI, MDFIC, MDM2, MDM4, ME1, ME3, MEDAG, MEGF6, MEIS1, MEIS2, MELK, MERTK, MEST, METAP1D, METRNL, MFAP4, MFAP5, MFN1, MGP, MGST1, MIB2, MICAL1, MICAL2, MICAL3, MICALL2, MICOS10-NBL1, MIDEAS, MINAR1, MINK1, MITF, MKNK1, MLKL, MLLT6, MLXIPL, MMP11, MMP15, MMP19, MMP2, MMP23B, MND1, MNDA, MOXD1, MPDZ, MPEG1, MPZ, MRAP, MRAS, MRC1, MRC2, MRGPRF, MRI1, MRPL22, MRPL33, MRPL51, MRPL54, MS4A14, MS4A4A, MS4A4E, MS4A6A, MS4A7, MSL1, MSL3B, MSMO1, MSR1, MST1, MT-ATP6, MT-ATP8, MT1A, MT1G, MT1M, MT3, MTA1, MTA3, MTFP1, MTFR1L, MTHFR, MTMR11, MTMR3, MTMR6, MTRF1, MUC1, MUC20, MUSTN1, MVK, MXRA8, MYC, MYCBPAP, MYEF2, MYH11, MYH14, MYL2, MYL3, MYLIP, MYLK, MYO10, MYO15B, MYO19, MYO1C, MYO1D, MYO1F, MYO7A, MYOF, MYSM1, MYZAP, MZF1, N4BP2L1, N4BP2L2, NAALAD2, NABP1, NADSYN1, NANOS1, NANS, NAPRT, NAT14, NAV3, NBEA, NBEAL2, NBL1, NBPF1, NBPF11, NBPF12, NBPF19, NBPF26, NBPF3, NBPF8, NCAM1, NCAM2, NCAPG, NCBP3, NCF2, NCF4, NCKAP1L, NDC80, NDRG1, NDRG2, NDRG4, NDST2, NDUFA12, NDUFA13, NDUFB2, NDUFS2, NDUFS4, NDUFS7, NEB, NEDD4L, NEFH, NEFL, NEIL1, NEK2, NEK7, NETO2, NEU3, NEURL2, NEURL4, NEXN, NFASC, NFAT5, NFATC2IP, NFIA, NFKBIZ, NFYB, NGEF, NGFR, NHERF1, NHERF2, NICN1, NID1, NINL, NISCH, NIT1, NKAIN1, NKAIN4, NKD2, NKTR, NLGN2, NLGN4Y, NLK, NLRX1, NMB, NMRK2, NNMT, NOMO1, NOMO2, NOPCHAP1, NPC1, NPEPL1, NPEPPS, NPHP3, NPIPA1, NPIPA2, NPIPA5, NPIPB15, NPIPB3, NPIPB4, NPIPB5, NPM1, NPM2, NPPA, NPR2, NPTX1, NPTX2, NPY1R, NPY5R, NR0B2, NR1H3, NR2C2, NR2C2AP, NR2F1, NR2F2, NR4A2, NRBP2, NRCAM, NRIP3, NRK, NRP2, NT5DC1, NT5DC2, NTRK3, NUCB2, NUDT1, NUF2, NUMBL, NXF3, NXPH1, NYNRIN, OCIAD2, ODF2L, OGDHL, OGG1, OGN, OGT, OLFM2, OLFML1, OLFML3, OMD, ORC6, ORM1, ORM2, OSBP, OSBPL5, OSBPL6, OSBPL9, OSMR, OSR1, OSR2, OXR1, P2RX6, P4HA2, PABPC1L, PACSIN3, PAGR1, PAH, PAK6, PALLD, PALMD, PAM16, PAN2, PAPLN, PAPSS2, PAQR4, PAQR5, PARM1, PARP14, PARP3, PARP4, PARP6, PARP9, PARPBP, PARVA, PARVB, PARVG, PATL2, PAX8, PBK, PBLD, PBX1, PBX3, PCDH10, PCDH15, PCDHB5, PCDHGA12, PCDHGB7, PCGF3, PCLAF, PCOLCE2, PCSK7, PDCD6IP, PDE1A, PDE2A, PDE4A, PDE5A, PDE8B, PDGFD, PDGFRA, PDGFRB, PDK2, PDK4, PDLIM4, PDPN, PDRG1, PDZK1IP1, PDZRN3, PEAR1, PEDS1, PEG10, PET100, PEX11A, PFKFB2, PFKFB4, PGA3, PGA4, PGA5, PGC, PGGHG, PGM1, PGM3, PGM5, PHC1, PHETA2, PHF11, PHKA1, PHKG1, PHLPP1, PHPT1, PHYHD1, PHYHIP, PHYKPL, PID1, PIGL, PIGY, PIK3C2A, PIK3C2B, PIK3CD, PIK3R5, PILRB, PISD, PITPNM1, PITPNM2, PITPNM3, PJVK, PKD2, PKDCC, PKHD1L1, PKMYT1, PKNOX2, PLA2G1B, PLA2G2A, PLA2G4A, PLA2G4B, PLA2G6, PLAAT4, PLAC9, PLAT, PLB1, PLCB2, PLCB3, PLCD1, PLCH2, PLCXD3, PLD1, PLD2, PLEK, PLEK2, PLEKHA3, PLEKHA4, PLEKHA5, PLEKHA6, PLEKHG2, PLEKHG4, PLEKHG5, PLEKHH1, PLEKHH2, PLEKHM3, PLEKHO1, PLIN1, PLIN2, PLIN5, PLLP, PLN, PLOD3, PLP1, PLPP3, PLSCR4, PLTP, PLXNA3, PLXNB1, PMAIP1, PMP22, PNISR, PNLIP, PNMA6A, PNMA8B, PNMT, PNN, PNPLA7, PODN, PODXL, POGZ, POLG2, POLR2A, POLR2J3, POMC, PON1, PPARA, PPDPF, PPFIA3, PPFIBP2, PPIP5K1, PPM1M, PPP1R12B, PPP1R35, PPP1R9A, PPP1R9B, PPP2R1B, PPP2R2C, PPP4R1, PRC1, PRDM2, PRDM5, PRELID3A, PRELP, PRICKLE4, PRKACA, PRKCA, PROB1, PROCR, PROK1, PRP4K, PRPF38B, PRPF39, PRPS2, PRR33, PRR7, PRRT1, PRRT2, PRSS1, PRSS2, PRTFDC1, PSD3, PSD4, PSENEN, PSMG3, PTCD3, PTCH2, PTGDS, PTGER4, PTGES3, PTGFR, PTGIR, PTGIS, PTGR1, PTH1R, PTK2B, PTMS, PTPN14, PTPN18, PTPN21, PTPN23, PTPN7, PTPRB, PTPRC, PTPRE, PTTG1, PTX3, PVALB, PWWP3B, PYGL, PYGM, PYROXD2, RAB27A, RAB30, RAB31, RAB34, RAB3A, RAB3C, RABL2A, RABL2B, RACGAP1, RAD23A, RAI2, RALGAPA2, RALYL, RAMAC, RAMP1, RAMP3, RANBP10, RAPGEF4, RAPGEFL1, RARRES1, RARRES2, RARS2, RASA4, RASA4B, RASAL3, RASD1, RASGRP2, RASGRP4, RASL10A, RASSF2, RASSF4, RASSF5, RBKS, RBM17, RBM25, RBM26, RBM5, RBM6, RBMS3, RBP4, RBP7, RBPMS, RCBTB1, RCN3, RDH12, RDH5, RDX, REC8, RECQL4, REG1A, REG1B, REG3A, REG3G, RELCH, RERE, RERG, RETSAT, RFX5, RFX7, RFXANK, RGL2, RGL3, RGMA, RGS11, RGS3, RHBDD3, RHBDF1, RHBDF2, RHBDL1, RHNO1, RHOD, RHOU, RIC3, RIMS2, RIPK3, RIPOR3, RMDN2, RMI2, RNASE2, RNASEH2A, RND2, RNF112, RNF141, RNF150, RNF207, RNF208, RNF213, RNF217, RNFT2, RNPC3, ROBO3, ROCK1, ROM1, ROMO1, RORA, RORC, RPH3AL, RPL37, RPL39L, RPL41, RPRM, RPS4Y1, RRAD, RRM2, RSAD1, RSKR, RSPO3, RSRP1, RTN4RL1, RUFY3, RUVBL2, RWDD2A, RXFP1, RXRA, S100A1, S100A10, S100A16, S100A4, S100A8, S100A9, S100B, S100PBP, SAA1, SAA2, SACK1D, SALL2, SAMD11, SAMD3, SAPCD2, SARDH, SARM1, SASH3, SATB1, SCARA3, SCARF2, SCART1, SCCPDH, SCG5, SCIMP, SCN1B, SCN7A, SCNN1A, SCNN1D, SCPEP1, SCUBE1, SCUBE3, SDC1, SEC31B, SELENBP1, SELENOM, SELENOW, SELP, SEMA3B, SEMA4B, SEMA4D, SEMA4G, SEMA6A, SEMA7A, SERPINA1, SERPINB9, SERPINE2, SERPINF1, SERPING1, SERPINI1, SERTAD3, SETD5, SETD6, SEZ6L2, SF1, SF3A1, SFI1, SFRP2, SFRP4, SGCE, SGK1, SGPP2, SGSM2, SGSM3, SH2D4A, SH3BP1, SH3BP2, SH3D19, SH3GLB2, SH3PXD2A, SH3TC1, SHANK3, SHB, SHC1, SHC3, SHCBP1, SHE, SHF, SHH, SHISA8, SHTN1, SIDT2, SIGLEC1, SIGLEC10, SIGLEC14, SIGLEC7, SIGLEC9, SIRAL2, SIRPB2, SKAP1, SKI, SLA, SLAIN1, SLAMF8, SLC11A1, SLC12A5, SLC12A6, SLC13A5, SLC16A2, SLC16A4, SLC16A9, SLC17A9, SLC1A4, SLC1A5, SLC23A2, SLC25A27, SLC25A29, SLC25A34, SLC25A35, SLC26A1, SLC26A6, SLC27A2, SLC27A6, SLC29A1, SLC2A1, SLC2A10, SLC2A5, SLC30A10, SLC30A3, SLC35E2B, SLC37A1, SLC37A2, SLC38A2, SLC39A3, SLC39A8, SLC40A1, SLC43A3, SLC44A3, SLC44A4, SLC45A3, SLC47A1, SLC49A3, SLC4A11, SLC4A3, SLC51A, SLC6A6, SLC7A2, SLC7A6, SLCO2A1, SLCO2B1, SLFN11, SLFN12, SLFN5, SLIT2, SLIT3, SLITRK4, SMAD4, SMARCC2, SMCHD1, SMG5, SMG6, SMIM10L2A, SMIM10L2B, SMIM14, SMOC2, SMS, SMTN, SNAI1, SNAP25, SNRNP70, SNRPB, SNRPF, SNTB1, SNURF, SNX19, SOCS1, SOCS3, SOD2, SOD3, SORBS1, SORBS2, SORD, SOX13, SPACA6, SPAG9, SPARC, SPATA13, SPATA20, SPATA6, SPI1, SPIN3, SPINK13, SPINT2, SPMIP5, SPMIP6, SPNS3, SPOCK2, SPON1, SPON2, SPRR3, SPTBN1, SPTBN2, SQLE, SQOR, SRCAP, SREBF1, SREK1IP1, SRGAP3, SRPX, SRPX2, SRRM1, SRRM2, SRRM3, SRSF11, SRSF5, SS18, SSBP2, SSR4, SSTR2, ST14, ST6GALNAC5, ST8SIA1, STAB1, STAR, STARD13, STARD8, STAT2, STAT3, STAT5A, STAT5B, STC1, STEAP3, STEAP4, STIMATE-MUSTN1, STING1, STK32A, STK36, STMN1, STON1, STOX1, STRADA, STRADB, STX11, STX16, SUGCT, SULF2, SULT1A2, SULT1E1, SUSD1, SUSD2, SVEP1, SVIL, SYBU, SYDE1, SYNE1, SYNGAP1, SYNJ2, SYNPO, SYNPO2, SYP, SYPL2, SYT11, SYT12, SYT7, SYT9, SYTL4, SYTL5, SZT2, TAC1, TAF1C, TAF7, TAFA4, TAGLN, TAMALIN, TANC1, TAP2, TARBP1, TARS1, TBC1D2B, TBC1D3B, TBC1D3L, TBC1D4, TBC1D5, TBC1D8B, TBXAS1, TCEAL2, TCF21, TCF4, TCIM, TCIRG1, TCP11L2, TCTA, TDRD10, TEAD2, TEAD3, TECR, TEK, TENM3, TEP1, TEPSIN, TESC, TFEC, TFF3, TG, TGFB1, TGFB3, TGFBR2, TGM2, TH, THBD, THBS1, THBS3, THBS4, THEM4, THEMIS2, THOC1, THOC3, THPO, THRB, THRSP, THTPA, TIA1, TIMM17B, TIMP2, TIMP3, TIMP4, TINAGL1, TJP2, TK1, TKFC, TLCD2, TLCD5, TLE2, TLR2, TLR4, TM7SF3, TMBIM1, TMBIM4, TMC6, TMC8, TMCO6, TMEM100, TMEM108, TMEM132A, TMEM138, TMEM144, TMEM150B, TMEM150C, TMEM176A, TMEM178A, TMEM184A, TMEM200A, TMEM200B, TMEM200C, TMEM208, TMEM220, TMEM25, TMEM252, TMEM255B, TMEM26, TMEM37, TMEM39A, TMEM54, TMEM59L, TMEM61, TMEM63A, TMEM63C, TMEM80, TMOD1, TMPO, TMPRSS9, TMSB15B, TNFAIP2, TNFRSF11B, TNFRSF12A, TNFRSF14, TNFRSF25, TNFRSF4, TNFSF10, TNFSF12, TNFSF13, TNFSF9, TNK2, TNNC1, TNNI2, TNNT2, TNRC6A, TNS1, TNS2, TNS3, TOB2, TOGARAM2, TOM1L1, TOMM34, TOP2A, TOP3B, TP53I3, TPCN1, TPCN2, TPD52L1, TPM1, TPM2, TPP1, TPPP3, TPRN, TPST2, TPX2, TRAF1, TRANK1, TRAPPC5, TRIM22, TRIM25, TRIM3, TRIM33, TRIM34, TRIM45, TRIM54, TRIM6, TRIM62, TRIM66, TRIM68, TRIP6, TRMT10B, TRO, TROAP, TRPV1, TSC1, TSPAN1, TSPAN7, TSPOAP1, TSPYL1, TSPYL2, TSSK3, TSSK4, TSTD1, TSTD2, TTC12, TTC14, TTC28, TTC36, TTC38, TTC39A, TTC39C, TTC7A, TTLL3, TTYH3, TUB, TUBG2, TUBGCP6, TVP23C-CDRT4, TWIST1, TXNIP, TYMP, TYMS, UBA5, UBA7, UBC, UBE2C, UBE2G2, UBE2S, UBE2T, UBE4B, UBL5, UBP1, UCHL1, ULBP2, ULK2, UNC119B, UNC13D, UNC5C, UNC93B1, UNKL, UPK3BL1, UQCRQ, USP13, USP19, USP48, USP53, USP9Y, UTY, UVSSA, VAMP1, VAMP2, VAMP8, VASH1, VASN, VAT1L, VAV1, VCAN, VEGFD, VENTX, VEPH1, VEZF1, VGF, VILL, VIPR1, VMAC, VPS36, VPS52, VSIG4, VSNL1, VSTM4, VTN, VWA5A, VWA5B2, VWA8, VWF, VXN, WAS, WDFY2, WDR27, WDR59, WDR86, WFDC1, WHR1, WHRN, WNK2, WNT11, WSB1, XAF1, YAP1, YARS1, YARS2, YPEL2, ZACN, ZBED6, ZBTB16, ZBTB40, ZBTB7C, ZC3H12A, ZC3H7B, ZC3HAV1L, ZCCHC3, ZDHHC2, ZDHHC21, ZDHHC8, ZEB2, ZFAND4, ZFC3H1, ZFP36L2, ZFY, ZG16B, ZMAT1, ZMIZ2, ZNF117, ZNF154, ZNF185, ZNF276, ZNF367, ZNF384, ZNF431, ZNF436, ZNF439, ZNF449, ZNF451, ZNF493, ZNF516, ZNF532, ZNF558, ZNF622, ZNF641, ZNF655, ZNF662, ZNF69, ZNF692, ZNF703, ZNF711, ZNF76, ZNF768, ZNF783, ZNF83, ZNHIT1, ZP3, ZRANB1, ZSCAN30, ZSWIM5, ZWINT, ZYX, ZZEF1
